Paper: PMC4376646
Source: Rummagene, which extracts columns of genes from supplementary tables. Genes are given as human symbols even where the study used another organism, and not in the table's order.

Column: v1.xml-Table_2-Unnamed_0; v1.xml-Table_3-Unnamed_0; v1.xml-Table_5A-Unnamed_0; v1.xml-Table_5B-Unnamed_0; v1.xml-Table_6-Unnamed_0
Genes (10): TLR8, TLR3, TLR9, TLR4, TLR2, TLR10, TLR5, TLR7, TLR6, TLR1

Column: v1.xml-Table_4-Unnamed_0
Genes (9): TLR4, TLR6, TLR3, TLR8, TLR2, TLR1, TLR10, TLR5, TLR7
